Source: Rummagene, which extracts columns of genes from supplementary tables. Genes are given as human symbols even where the study used another organism, and not in the table's order.

Genes (14): TP53 TGFB1 XRCC1 GSTP1 ATM XRCC3 SOD2 NOS3 CDKN1A APEX1 XRCC2 RAD21 HSPB1 GSTA1
Column: v1.xml-Table_1-Candidate_gene_SNP_studies

Paper: PMC5016239
